Paper: PMC5592967
Gene lists read by software from the paper's tables and supplementary files (Rummagene). Names were converted to human gene symbols, whatever the organism studied; row order is not kept.

Column: v1.xml-Table_1-HumanSymbol
Genes (40): ADAM12 ADHFE1 AFF1 AHR ATG9B C7 CCK CCSAP CD200 CEMIP2 CGA CRH CSF3R CYP19A1 DEPDC1B EBI3 F13A1 FAM13A FBN2 GABRE GNGT1 GULP1 HOPX HSD3B1 IL33R KISS1 LVRN MUC15 OLAH PAPPA PKIB RHOBTB3 RIMKLB SCIN SERPINB2 SPTLC3 STEAP4 STS SVEP1 TFPI2
